Paper: PMC13705446
Source: Rummagene, which extracts columns of genes from supplementary tables. Genes are given as human symbols even where the study used another organism, and not in the table's order.

Column: v1.xml-Table_1-Gene
Genes (12): IL17A, IL12B, ERAP1, HLA-DRB1, CD28, IL6, TLR9, HLA-DQB1, IFNG, HLA-DPB1, IL1RN, CTLA4

Column: v1.xml-Table_2-Gene
Genes (19): CXCL12, IL10, P2RX7, SPP1, IL17A, IL17RA, HLA-DPB1, CXCR4, HLA-DQB1, HLA-DQA1, MICA, IL6, TLR4, HLA-G, CTLA4, TLR9, HLA-B, HLA-DRB1, FOXP3
